Paper: PMC10536149
Source: Rummagene, which extracts columns of genes from supplementary tables. Genes are given as human symbols even where the study used another organism, and not in the table's order.

Column: Table_2.xlsx-Result_12-Short_name_disease
Caption: Click here for additional data file
Genes (21): ADAM17 AP1S3 CARD14 CDC42 COPA IL1RN NCKAP1L NLRC4 NLRP1 NLRP3 NOD2 OTULIN POLA1 PSMB8 RIPK1 SOCS1 STAT2 STING1 TET2 TNFAIP3 UBA1

Column: Table_2.xlsx-Result_12-Gene_name
Caption: Click here for additional data file
Genes (34): ACP5 ADA2 ADAM17 AP1S3 CARD14 CDC42 CEBPE COPA IL1RN IL36RN LPIN2 LSM11 MEFV MVK NLRC4 NLRP1 NLRP3 NOD2 OTULIN PLCG2 POLA1 PSMB8 PSTPIP1 RIPK1 SH3BP2 SLC29A3 SOCS1 STAT2 STING1 TET2 TNFAIP3 TNFRSF1A TREX1 UBA1
